Paper: PMC3213110
Source: Rummagene, which extracts columns of genes from supplementary tables. Genes are given as human symbols even where the study used another organism, and not in the table's order.

Column: pone.0026837.s012.xls-SiRna_differential_all-Unnamed_8
Caption: (Table S2) and the genes differentially expressed as indicated by our MYC siRNA experiments (**Table S3**)  Differential gene expression after siRNA mediated knock-down of MYC. Three BL cell lines (Raji, BL41 and Blue1) were analyzed employing U133A Affymetrix GeneChip hybridization.(XLS)  Click here for additional data file
Genes (765): AK2, CLPX, DENR, SYNCRIP, RRP1B, VDAC2, NXT1, SH3TC1, GPD1L, NAA15, SNRPF, BMS1, CD79B, DDX10, DDX24, SETD6, DHRS11, LYPLA1, IBTK, HK2, ESF1, PRPF4, SLC43A3, AARSD1, UCHL1, UBE2G2, GART, RWDD1, SDHAF3, HLA-G, MKI67, UCK2, COX11, TRIP13, PWP2, IARS1, PPAT, HMCES, RELB, POLR2H, PDIA6, ILF3, MRPS30, DNAJA3, ME2, SLC39A6, NUFIP1, FTSJ1, PPIG, AMMECR1, GLRX2, POLR1G, ZNF22, FKBP4, POGK, STOML2, CCT3, SEC63, DIMT1, PES1, DNTTIP2, LONP1, GTF3A, ELOB, TUFM, DDX56, UTP14A, TRIM22, CDC25B, ZBED4, SNU13, GABARAP, CD40, PCID2, LIMD2, CSE1L, KMO, PSRC1, THAP12, TIMM44, EPRS1, ABCC4, SET, NAMPT, QKI, ATF4, HLA-DQB1, TIMM17A, CARM1, NDUFAF4, TOMM20, ATP1B3, CDV3, PTDSS1, CNBP, ASNS, AMD1, ARIH2, MYBL1, PRPF19, BZW2, RIDA, GUF1, SLC43A1, LY86, DBF4, GRPEL1, SLC25A36, MTPAP, MRPS2, DLAT, TSEN2, PPIP5K2, PFAS, EIF5, ASMTL, EIF2S2, PRMT5, SKP2, RNPS1, FABP5, EIF2S1, DDX19A, ATP1A3, YPEL5, POLR3K, RRP9, EMG1, BAZ1A, RAC2, FARSA, AHCTF1, PHB1, CD83, NAE1, RCHY1, CYLD, NLE1, VARS1, PWP1, TCP1, BRIX1, ZMPSTE24, PSMA3, DDX21, ATF5, HAUS7, BAG1, ESD, INPP5D, DPH2, RABEPK, RSL24D1, CHERP, MTREX, HEATR1, USP7, CUTC, NOAZFP, CCDC86, PRPF40A, NPM3, HLA-DOB, SLC19A1, MCM4, AKAP1, PTPRC, SLC16A1, TIMM23, SLC38A1, PRKCB, XPOT, SAR1A, CEBPZ, CBR4, SLC39A14, URI1, ACAT1, EIF3J, NARS2, SDCBP, PFKM, ODC1, DUSP7, MRPL13, TXNRD1, EXOSC8, PRMT1, SNN, POLR2F, LSG1, MYL6, BYSL, GLS, FCRL2, SLC35F2, TNFAIP3, RRP12, EIF1AX, POLR3E, LUC7L3, PDSS1, ATP13A3, KPNA3, FAM216A, ACLY, NOL7, PEG10, IRF7, KIF5B, CIB1, CACYBP, TGFB1, PBXIP1, HSPE1, TRIB3, SLC1A5, PRKCI, TOMM70, NOLC1, DUS1L, ORC5, SRI, PAWR, TOMM40, DUS4L, NFYB, SAT1, PFDN2, HIC2, COCH, RCC1, SHMT2, SMS, RIOX2, POLR1C, MRPS31, APRT, RANBP1, BNIP3L, GMFG, ENTPD4, FAM111A, DVL1, SORD, LOXL2, PSMG1, CTSH, GORASP2, FBL, OGFOD1, PSME3, RBCK1, RBM28, ADISSP, ARMC1, ALOX5, GTF2H3, EXOSC7, FAIM, LRPPRC, SRPK1, ZNRD2, CCND3, UCHL5, NUP93, GLO1, CCT8, ABCF2, ANKRD17, GSPT1, NOL11, RNF126, LRP8, CHD1, OSBPL3, SSRP1, WDR74, TIMM13, NOL8, SGK1, HLA-E, NIPA2, CCNF, NIP7, ZPR1, MRPL48, NSA2, TXN, RNF138, EVI2B, SACS, AASDHPPT, SLC25A17, MYBBP1A, AGPAT5, SEMA4A, EIF4A3, MTHFD2, SLC27A5, TNS3, EIF4E, CD320, AICDA, WDR3, USP25, EEF1E1, FASTKD3, PRCC, POLD4, TAF9, CD53, CISD1, SLCO4A1, DNAJC2, SERBP1, MDN1, HLA-B, HSPA14, GPI, PPRC1, STX7, PLA2G12A, DNAAF2, BIRC3, GADD45GIP1, BUD23, TMEM147, PRKD2, NAA10, RLIG1, TCOF1, PRC1, CUTA, HSPA9, PA2G4, SLC30A1, TFAM, FBXO41, SUPV3L1, PABPC4, VEGFA, PTPRCAP, PPP1R14B, APBB2, PAK1IP1, TMT1A, LRRC8D, TCERG1, MLST8, CDKN2D, PUS1, LAT2, ISCA1, ADK, CD79A, RASGRP3, CDK19, MPHOSPH6, PRPS2, SHLD2, MRPS12, NPM1, H2AZ2, CCDC59, NAT10, MRPL4, SNRPE, TMEM97, SETMAR, SYPL1, GNL3, NOP2, GRSF1, EMC2, TNPO1, KDELR2, B4GALT2, EIF5B, TSLIG3A, UNG, IPO7, MRPS34, SIGMAR1, RPP40, MPHOSPH10, RBM34, COG5, TACC1, SIT1, UCP2, BLMH, SLC7A5, HMGN5, MRPL42, AIMP2, PGRMC2, ASF1A, PRDX4, POLR3G, METTL5, HMOX2, SSR1, ARL5A, HDAC2, HLA-C, MARCKSL1, PPP1CB, LRRC59, NUP54, MAK16, VPREB3, MXI1, SUCLG2, GTF3C2, BASP1, CAPN15, ALOX5AP, MRPL19, IPO4, HSP90AB1, ATP2A3, POLR2E, IFI30, DTL, LARP4, SH3BGRL3, GINS2, NOP56, GCFC2, PPIH, STRAP, UMPS, EXOSC5, SSBP1, RAB5B, PREPL, ARPP19, BCAT1, PAICS, FKBP1A, CCNG2, NOL6, C8orf33, MXD3, MRPL23, ISG20L2, PTPN18, PITPNB, PTMA, EIF3M, PPT1, CDC123, IRF9, BCL3, SERP1, UTP3, ATIC, PUS7, CD72, P2RX5, NOC3L, KARS1, ZC3H15, NAA35, PPIF, CARHSP1, ZSWIM8, MKNK2, RAD1, BAG5, NT5DC2, PROSER1, ICE1, TMED2, SNRPA1, DFFA, ZNF593, REXO2, MYC, RRS1, TK1, REV3L, TBL1X, GAR1, NHP2, RNF187, LARP1, UBP1, ANKRD27, MICAL1, IMP3, USP10, RBBP6, GLRX3, ISG20, NIT2, ECI2, BAG2, ABCA7, TMX1, RRP15, ZFP36L1, EBNA1BP2, AIMP1, HJURP, TTC3, DDX49, SPIB, WDR46, LRFN4, NARS1, HLA-DRA, MEST, MRPS22, SEH1L, MRPL17, RUVBL2, GGCT, TFRC, G3BP1, TAX1BP3, TFB2M, CANX, ST13, MRPS15, METAP1, PNP, YBX1, MTERF3, CTDSP2, DNPEP, CSNK2A1, PEBP1, LDHA, ATAD3A, ABCE1, THAP4, SCARB1, LTB, NUDC, HSPD1, TMEM33, YIF1A, SRM, FBXL14, ATP5MC1, SMARCC1, KNOP1, WARS1, TRAP1, DKC1, IMPDH2, GOT2, PPA1, FLOT1, NOP14, C9orf78, OAT, CD55, PFDN4, TBCA, SRPRB, AATF, CTSC, SRSF1, NME1, RANGRF, TSFM, PUM3, EMC7, IL16, HNRNPA3, RFK, TGS1, NUDT21, YBX3, FTL, SHQ1, NUCLEOLIN, RNASEH1, HDDC2, SLC3A2, LRP10, MRPL12, SSB, MIF, NCKAP1L, NAA50, MIEF1, PTP4A1, CCDC47, IL4R, SINHCAF, MRPL16, ACACA, ZNHIT6, HDHD5, PTRH2, STK17A, CD52, PEX3, RPL26L1, PIM2, MCAT, TRMT1, PHGDH, EIF4EBP1, PNO1, SCAMP1, MAT2A, SCD, DNAJC12, ADSL, GLRX5, LDHB, TMEM126B, ETF1, APEX1, LARS1, OLA1, PLIN3, NSMCE4A, MRTO4, CD37, ETS2, NAGK, ADSS2, ZFP36L2, MTMR1, CFAP298, SNRPD1, NPTN, GNL2, LSM7, FXN, COPS2, DCTD, POLD2, TXNDC5, CUL1, TRIAP1, PDCD5, GCSH, EIF4G1, TAF1D, ISOC1, FASTKD2, RPRD1A, LAP3, WDR43, ARIH1, HNRNPD, JTB, UBE3A, GTPBP4, PDIA5, DNAAF5, MYCBP, DDN, PODXL, HSPA4, FAM117A, TBPL1, CCT7, TSR1, LPP, CD24, FAM162A, IL2RG, MTIF2, XPO6, POLRMT, MAGOH, TM2D3, MILR1, OAS1, EIF4A1, NOP16, PDCD2, VNN2, CCT4, TESC, LAPTM5, SYNRG, SPRED2, IFRD2, UTP11, SLIRP, BTG2, RPIA, VDAC1, NDUFAB1, CCT5, MTHFD1, PYCR1, GATAD2A, CCDC85B, CCT2, DDX18, SLC25A37, CTPS1, BRD2, CDK4, RSL1D1, SLC7A1, PSMB9, CNPY2, U2SURP, CREG1, RUVBL1, ZNF106, PRNP, BCS1L, MCAM, RABGAP1, PDCD11, MRPL58, PRMT3, ANAPC5, GHITM, PPIB, CEBPB, SLC29A1, WDR12, SF3A3, PSAT1, CD180, AGTPBP1, ELP1, LIMS1, GPSM3, AFG2B, UAP1, SCO2, ALDH18A1, EAF2, G3BP2, CLNS1A, INTS13, RNASET2, C1QBP, MRM3, PSPH, TTLL12, FASN, TMEM70, ATP8B1, TMEM267, UCHL3, ALG3, FKBP11, HDAC6, MTDH, FANCI, MS4A1, SNRPB2, EIF3B, MTX2, NTHL1, CCDC51, SLC25A32, TRMT11, YARS1, MRPL3
